Gene lists read by software from the paper's tables and supplementary files (Rummagene). Names were converted to human gene symbols, whatever the organism studied; row order is not kept.

Genes (21): EFNB2, SOX1, ATP1B1, ZBTB7A, TMEM132D, DPYSL2, MAP6D1, SNX8, PRKCZ, GSE1, AGTPBP1, BCL11B, NUMA1, MCF2L, DENND11, HOXB3, R3HDM1, MBNL1, ABHD6, MTSS1, SCARB1
Column: 40478_2016_323_MOESM20_ESM.xlsx-2_DA_Ctrls-Closest_TSS_gene_name

Genes (11): HOXB3, EFNB2, MAP6D1, MTSS1, DENND11, R3HDM1, SNX8, DPYSL2, ABHD6, PPP2R5E, NUMA1
Column: 40478_2016_323_MOESM20_ESM.xlsx-2_DA_Ctrls-UCSC_RefGene_Name

Genes (17): SMIM3, KLRK1, EDNRA, ITPRIPL2, NNMT, ZFHX3, ABTB3, LPIN3, RUVBL1, AHCYL2, KLF6, CXCL8, C2CD4B, FFAR3, MAX, TNIP2, PDE4B
Column: 40478_2016_323_MOESM20_ESM.xlsx-3_DA_Ctrls-Closest_TSS_gene_name

Genes (18): MAML2, PDE4B, BCL11B, SCARB1, ABHD6, ZFHX3, KIRREL3, ABTB3, ITPRIPL2, MBNL1, PPP2R5E, SMIM3, ATP1B1, NNMT, PRKCZ, EFNB2, R3HDM1, MCF2L
Column: 40478_2016_323_MOESM20_ESM.xlsx-4_DA_expression-Unnamed_1

Genes (422): IQCN, PIEZO1, DPP10, LMNA, MEGF6, RAB12, EVPL, LRRC8D, KCNT1, SUSD6, ANO1, DOK3, OSMR, JARID2, NEURL4, EFNA5, RIOX2, GPR85, NPPA, DHX16, AFAP1, CPAMD8, OPCML, APOB, CDK6, TEX19, OLFML2B, DEFA5, CD200R1, SH3PXD2B, ASB2, SHISA2, NRROS, MYO5C, ZFHX3, ZBED11, ZP4, COG7, COL18A1, HHATL, DECR1, SIX3, DLX2, AGAP1, DIPK1A, TRIM35, FLT1, PKIB, SLC35F4, INPP5A, C1orf159, CCDC43, LIPH, MEIS1, VPS52, UBTD2, CCDC190, SLCO1B1, BCL10, CCDC88B, OR5B12, CAPN8, SCAND3, ITGA2, KRT15, NR2E1, IGSF9B, EGLN1, F13A1, LMX1A, GIPC2, SIN3A, STAMBPL1, FAM163B, ZDHHC11, GLRX3, RUNX3, RELL1, PLAG1, TRIM43, PTP4A3, TRIM8, LNX1, UCHL1, PIGM, DNAJB6, DHRS7, CACNA1B, DHRS9, C8orf76, CIRBP, XKR9, TRIM56, IL16, NPR3, AP1G2, SPRED3, HAUS3, POU3F2, RSPH3, C11orf21, RASA3, MAP1LC3B2, IRF1, CSPG4, KIF26B, ALDH3B2, CDKL1, EHD3, LRRC14B, TMEM132D, SEMA4B, TMOD3, ARHGEF38, SEMA6B, FYTTD1, NEK7, PLSCR1, COL23A1, CD44, MMP16, GADD45B, TAAR2, RUVBL1, GGACT, ID2, NDRG1, HAS3, GRIK4, CREBBP, IRX1, TUBB2A, GSE1, LGALS9C, KIF23, MTG2, TMEM196, KRT6C, WIPF1, TMEFF2, MC4R, GMEB2, AIRIM, XYLT1, CDHR1, CACNA1H, SHBG, CACNA1A, FFAR4, SHH, PPP2R2C, MGAT4A, TSC22D4, NUDT12, ATG13, OTX2, MKRN1, TTC29, SOCS3, PSMB8, FAM216B, EDDM3B, RPS6KA2, SDR9C7, OR2T8, MAB21L4, LRRFIP1, DNMT1, TRPS1, PRDM9, PECR, PGM2, PTCH1, ZMIZ1, ATP9A, GPC6, GATB, MLXIPL, HMCN1, SYNGR1, IRX4, RAPGEFL1, SPSB1, GALNT7, TMTC4, ANO7, NOTUM, E2F2, NCOR2, SLC6A3, CUL4A, NEURL1B, MUC4, TCERG1L, IQCF5, CXXC5, MDGA2, OSR1, LST1, PLEKHG4B, PLAU, MDGA1, C10orf95, AGPAT2, LGR6, HIVEP2, PXDC1, MRFAP1L1, NKX6-2, MIPOL1, CLDN12, PRKCZ, CCT6B, ASIC4, RSPO2, AMZ1, DOK1, FRMPD2, GRIK3, PBX3, POPDC2, NDUFS6, C1orf53, ACVR1, LIF, XXYLT1, ZNF598, CDYL, CHRNA6, ABTB3, BCL6, LRRCC1, C16orf82, SYNE1, GLIS1, ZSCAN22, METTL25B, NLRC5, ATP2B4, OCEL1, GPR146, TPSD1, RNASE2, PTK2, PIWIL4, TOM1L1, COQ10A, IRX2, STK4, PRR16, TIGD6, HGFAC, SH2B3, GSDMD, ZBTB20, NRXN3, DST, RORC, CABS1, MAP1LC3A, ADAM23, STING1, SERPINA6, FCRL4, CARMIL1, SSTR5, CPED1, NBEA, GRB7, TRIP12, SFRP1, ALDH4A1, LHX5, MOV10L1, CHRM3, TTC34, ELF1, EFNA2, DAGLA, TTLL1, BCL9L, GRIA4, NEK2, NFKBIL1, HPSE2, GPR45, PLIN5, SH3BP2, ADPGK, LRRC32, TACC2, ASNSD1, NHEJ1, FBXO25, TIPE1, COL9A3, MSR1, RASGRF1, ALPI, RIPK2, CNN1, LMF1, MAPK15, PDCD1, ENPP7, INPP4B, ZNF354C, MAP4K1, ODC1, SBK1, IFFO1, COTL1, TENM2, TRA, CDKN1B, CD53, GDA, FGF21, ALG10B, ATP8B2, EML1, ITPRIPL1, FAM13A, LY6G6C, ST3GAL6, NEK5, DCHS2, FOXK1, PODXL, TTYH3, CPA4, KRT17, AZIN1, EN2, STK11, OTX1, GNAZ, IGF1R, PPP1R18, CEP128, RNF2, RAPGEF6, GNAT1, PCDHAC2, MAP2K3, SERPINB6, HS1BP3, CEACAM4, IL21R, ECM1, LRMDA, BCL11B, CLDN1, TFG, PRG2, SCGB2A2, TAB1, KIF26A, S100Z, TSPAN32, IL6ST, DPP6, ARFGAP2, BLCAP, DCTD, PPARGC1B, LIPG, CAD, ESD, BRSK2, KCND3, FEZF2, MUC16, ZFHX2, PAK1, PYGL, HS3ST1, CLPB, IGSF21, TM4SF1, NOVA1, TREM1, INTS3, SIX2, STK39, MUC17, OLIG2, VOPP1, KCND2, SPRED2, TPTE, RFX5, OR11H2, WNT2, HEXIM1, FGFBP2, TRIM69, ADAM18, SVIL, MATR3, APOLD1, PCLAF, NFKBIE, ZPBP2, TMEM114, TSPAN13, HBG2, CUX2, C1orf226, CFAP161, MNX1, APP, GJB2, SNPH, SOX6, CD93, TPP2, FGFR3, C1QL1, DOHH, RAX, OBP2B
Column: 40478_2016_323_MOESM21_ESM.xlsx-1_MethLAB_Diff_CpG_sites-Closest_TSS_gene_name

Genes (193): CPAMD8, RAX, NOTUM, GNG12, RSPO2, SLCO1B1, HS3ST1, COL9A3, CAPN8, OR2T8, MC4R, CDKN1B, GJB2, ABTB3, ALDH3B2, RAPGEFL1, NPPA, CXXC5, MAPK15, BRSK2, MEIS1, F13A1, SIK3, STAMBPL1, GIPC2, CSPG4, SNPH, RAB12, PIEZO1, TRIM35, NRROS, LIF, TBC1D22A, LGALS9C, CUX2, CABS1, ENPP7, HIVEP2, OR5B12, AMZ1, GLIS1, EFNA5, KRT17, MGMT, TCERG1L, ATP8A2, ZSCAN22, FOXK1, GGA2, CLDN12, CACNA1B, CDHR1, POU2F2, TRPS1, UCHL1, EGLN1, VOPP1, PFKFB3, BCL10, LONRF1, VPS52, C1orf53, POPDC2, CEACAM4, CAD, CFAP161, SH2B3, DEFA5, NLRC5, GPC6, MAP2K3, PGM5, SCGB2A2, CDYL, EVPL, LOXL3, SYNGR1, SERPINB6, ST3GAL6, TSC22D4, UBTD2, IL16, OPCML, NFKBIE, C8orf76, TOM1L1, ADAM18, LMF1, C1QL1, ZNF598, DHRS7, DAGLA, KRT6C, EHD3, CHRNA6, GATB, TTC29, ENO1, FAM13A, KCNJ10, LGALS9B, HECW1, NR2F6, CARMIL1, IGSF21, KIF26B, DNAI3, TM4SF1, IQCF5, TREM1, CLDN1, SLC6A3, SCAND3, GADD45B, STK4, SPSB1, NR2E1, S100Z, GMEB2, HMCN1, CDKL1, MEGF6, ARHGAP22, TMEM132D, GRIK3, PLSCR1, ITGA2, CD93, SUSD6, PPARGC1B, NEURL1B, MGAT4A, TAAR2, SFRP1, IGF1R, TMEFF2, PPP2R2C, BCL9L, RPS6KA2, MUC12, PPP2CA, TRIP12, IFFO2, COL23A1, ADAMTS17, MYO5C, PKIB, TMOD3, AIRIM, APOLD1, NDUFS6, CLPB, CPEB3, TMEM114, C10orf95, ARL3, SH3PXD2B, NRXN3, ZMIZ1, DECR1, STK39, PIWIL4, COTL1, NBEA, LHX5, SLC35F4, TRIM43, LOXL2, SEMA6B, FAM163B, PXDC1, NEK7, MAP1LC3B2, PGM2, TMEM161B, IGSF9B, KCNT1, SOCS3, TPP2, FMN1, APOB, SBK1, PLEKHG4B, DENND2A, EDDM3B, TSPAN13, CCDC190, ADAM23, MUC16, LY6G6C, INPP5A, ATP9A, RUNX3
Column: 40478_2016_323_MOESM21_ESM.xlsx-1_MethLAB_Diff_CpG_sites-UCSC_RefGene_Name

Genes (18): MC4R, TMEM114, PLEKHG4B, MGMT, NR2E1, MEIS1, CHRNA6, SLC6A3, TTC29, RAX, HECW1, FAM13A, TAAR2, HS3ST1, UBTD2, LOXL3, EFNA5, SCAND3
Column: 40478_2016_323_MOESM21_ESM.xlsx-2_iPA_v_sPA-UCSC_RefGene_Name

Genes (241): GMEB2, NKX6-2, CREBBP, NRROS, SIX3, MC4R, C1QL1, SCAND3, MEIS1, OPCML, ITGA2, ANO7, LIPG, MMP16, LRRC14B, DEFA5, PLEKHG4B, CLDN1, SPSB1, GADD45B, BCL11B, CDKL1, LMX1A, SYNGR1, RFX5, FLT1, IRX1, NPPA, METTL25B, ENPP7, CIRBP, ATP9A, NHEJ1, STAMBPL1, PODXL, FOXK1, MLXIPL, DPP10, ZDHHC11, PTP4A3, MAB21L4, PRG2, CHRNA6, SOCS3, MGAT4A, IFFO1, ANO1, HS1BP3, DOK1, PLSCR1, TTC34, NDRG1, ZNF598, TTYH3, STING1, XYLT1, PIGM, SHISA2, PPP2R2C, ARFGAP2, CPED1, DNAJB6, HIVEP2, ID2, PIWIL4, MATR3, RUNX3, MDGA1, GDA, EML1, DCHS2, LIF, FFAR4, CDK6, TACC2, SLCO1B1, AGPAT2, CD53, DPP6, FAM13A, PTK2, UBTD2, IGF1R, MEGF6, DST, PBX3, RELL1, ZFHX3, SFRP1, CFAP161, CPA4, S100Z, HGFAC, SVIL, PXDC1, TMEM196, SH3BP2, SPRED3, CAPN8, OR5B12, OSMR, FBXO25, SSTR5, FEZF2, FAM163B, MTG2, OTX1, LRRFIP1, PDCD1, GNAZ, GALNT7, CLPB, DHRS9, COQ10A, KIF26B, GSDMD, GPR85, OBP2B, GLRX3, PLAU, LNX1, CACNA1A, SOX6, SLC6A3, MAP1LC3B2, POU3F2, OTX2, KRT17, RAPGEF6, KIF26A, CDYL, EN2, STK4, PPP1R18, IRX2, MUC16, TIPE1, HPSE2, LST1, CCT6B, TREM1, NR2E1, EFNA5, KRT6C, TMEFF2, RAX, RAPGEFL1, JARID2, TCERG1L, CDKN1B, EVPL, HS3ST1, IGSF21, GSE1, MUC4, TM4SF1, XKR9, EGLN1, SPRED2, PAK1, AMZ1, TAAR2, GATB, TUBB2A, RIPK2, HAS3, TRIM69, LRMDA, CD44, C1orf53, C8orf76, APOB, PSMB8, COTL1, ABTB3, MKRN1, TMEM132D, RPS6KA2, TMEM114, LY6G6C, TMOD3, NEURL1B, EDDM3B, GJB2, LMF1, ATP2B4, INPP4B, WNT2, ZBED11, TSPAN13, OLIG2, TTC29, BCL6, ST3GAL6, IRX4, COL18A1, MYO5C, GRB7, MAPK15, COL23A1, DLX2, AGAP1, SH2B3, CUL4A, OCEL1, MDGA2, FRMPD2, INPP5A, ADPGK, ZBTB20, RASA3, NRXN3, PTCH1, HBG2, KCND3, GPR146, CD93, HHATL, SERPINA6, CHRM3, VPS52, ZFHX2, ODC1, KRT15, KCND2, LRRC8D, IL6ST, SHH, TAB1, CPAMD8, ATP8B2, DOK3, GRIK4, MAP1LC3A, ZPBP2, RASGRF1, FYTTD1, ALDH4A1, LGR6, GRIA4, C11orf21
Column: 40478_2016_323_MOESM21_ESM.xlsx-3_iPA_v_DA-Closest_TSS_gene_name

Genes (109): GATB, PLSCR1, COTL1, APOB, RAPGEFL1, ADAMTS17, MGMT, LIF, HIVEP2, RUNX3, PPP2CA, NPPA, CHRNA6, LMF1, PLEKHG4B, STK4, TSPAN13, TMEM114, KRT6C, FMN1, TMOD3, ATP9A, TM4SF1, DNAI3, LY6G6C, TTC29, PFKFB3, PGM5, MEGF6, NEURL1B, PIWIL4, C1orf53, FAM13A, OPCML, ITGA2, EGLN1, GJB2, NRXN3, HECW1, SPSB1, LOXL2, TMEFF2, AMZ1, MEIS1, ZNF598, SH2B3, UBTD2, CPAMD8, MAPK15, CLPB, NR2E1, C8orf76, KIF26B, FOXK1, DEFA5, S100Z, C1QL1, CDKL1, SOCS3, NR2F6, MGAT4A, IGF1R, ST3GAL6, CDYL, OR5B12, KCNJ10, CFAP161, SCAND3, EVPL, ENPP7, EDDM3B, FAM163B, STAMBPL1, MYO5C, RAX, MC4R, CPEB3, VPS52, NRROS, MUC16, GMEB2, PXDC1, RPS6KA2, CAPN8, CD93, SIK3, TMEM132D, IGSF21, COL23A1, ABTB3, INPP5A, TREM1, CLDN1, HS3ST1, MAP1LC3B2, SYNGR1, KRT17, CDKN1B, IFFO2, LOXL3, DENND2A, SLCO1B1, SFRP1, TAAR2, EFNA5, GADD45B, PPP2R2C, TCERG1L, SLC6A3
Column: 40478_2016_323_MOESM21_ESM.xlsx-3_iPA_v_DA-UCSC_RefGene_Name

Genes (40): PBX3, NR2E1, TMEM114, LNX1, FEZF2, MEIS1, IRX4, KRT15, POU3F2, EML1, IRX1, HECW1, PPP1R18, RAX, TTC29, BCL11B, DNAJB6, PLEKHG4B, INPP4B, CCT6B, IRX2, SHH, COL18A1, EN2, SCAND3, SIX3, SLC6A3, MC4R, CREBBP, UBTD2, HS3ST1, LOXL3, MGMT, TAAR2, FAM13A, EFNA5, MDGA1, OTX1, CHRNA6, ODC1
Column: 40478_2016_323_MOESM21_ESM.xlsx-4_Diff_expressed_genes-Unnamed_3

Genes (595): TMEM165, DFFB, RNF6, DAG1, GALNT2, ALPP, TRIM29, LHPP, MS4A6A, FAM107A, LST1, ACTR3, TBC1D16, UTS2B, STMN2, ACTRT2, CLXN, TSPAN18, MOBP, TRIB2, ASB2, DENND11, PDLIM4, PSMB9, HOPX, PLPPR1, CASZ1, POLR1A, ATP9A, ZCCHC4, SLC29A3, IGF1R, GOLIM4, ABCC12, PRKG2, ME3, GFPT1, ANO6, CDH23, PIP, NCOA4, PXDC1, PSMB8, CTBP2, CAPN2, RTN4RL2, PLSCR1, OLFML2B, MDGA1, MAPK8IP3, TAP2, KBTBD11, CCDC185, SRCIN1, SPMIP3, PCSK6, PBOV1, CDCP1, MCL1, CDC42EP2, ERI3, HGFAC, CDK6, SMG9, TMEM88, EDNRA, CHRM3, COQ10A, MARF1, ITPR2, NTNG1, POC5, OR4F6, BPGM, AGK, CLEC2L, TADA2A, CFAP73, GABRP, NNMT, PTPRU, GRM7, KIF13A, GAS2, FAT3, KLHL2, FBXO25, LRFN5, ARNT2, ATP4B, GORAB, ARHGEF3, CCND1, PLXNA1, PTPRK, PLCB3, SLC25A45, FCSK, FYN, UBE2L6, ECM1, CCN4, SP3, ADRB2, DEFA5, HHATL, BEST3, TRPM8, SPNS2, ZSCAN20, ID2, RPTOR, FLNB, HLA-DQB1, MTSS2, LAT2, EML1, CELF4, ADGRA1, NUP43, PYY, ABCC3, HLCS, PLEC, CCDC88C, SDK1, VSX2, FBXL20, USP12, CD9, FGFR2, GLI2, UBR4, MAP4K4, LDB3, ETV6, LRRC27, PRDM8, FNDC9, ABLIM2, ZNF395, IQCE, ZNF267, LUZP2, PTPRH, GAL, S1PR3, RAET1E, ZNF536, TMIGD1, ITGB5, BRINP2, SMIM20, CIZ1, KLHDC4, PARD3, BMI1, XRRA1, CACNA2D4, PIK3CD, TRIM2, STAMBPL1, AHCYL2, MIDEAS, GNB3, LDLRAD4, PDP1, STK25, ZNF689, SMIM3, S100P, BANP, WDR81, TPRG1, REV1, ETS1, HLA-C, MAPK9, PIWIL4, MCC, CRADD, TIPE1, CD59, ANKH, TENM4, BMPER, CDH6, NAA60, SOX6, DISP1, SEMA4D, PVALEF, PXN, PDGFRA, ZNF606, ADPGK, KCNMA1, SLC35F2, CALML4, NKX6-2, IL1RAP, PRAG1, MYL6, PGBD3, ARF1, SAMD13, OTULIN, NTM, SDE2, TMEM71, ACTN1, PGBD5, GPR155, RAI14, MCF2L, WEE1, SRPK2, FAM53B, OSBPL5, FERMT3, TNS3, DEAF1, PIGY, SH3BP2, CCZ1B, MYO18A, NTNG2, PI15, CHRNA9, FAM53A, KCTD5, CKB, C2CD2, CNTF, NFASC, MRPL15, PCDHGC5, PCSK9, ABR, FNDC7, LSS, CBX8, MYO16, TTC9, IP6K3, HDAC4, KATNAL1, KCNJ9, PRXL2A, SPRED2, PRKCH, CD101, MAP1LC3B2, PEX6, DYNC1H1, IER3, MYO10, TM4SF1, RUBCNL, NXPE2, RUNX1, SALL1, LDLRAP1, AMPD3, SERPINA6, GATD3, MB21D2, SH2B2, RELL1, SIX3, MBP, NT5E, ZNF365, NAV2, LRFN1, CPA4, TACC2, SMIM24, SMO, MSI2, WSCD1, OSBP2, FFAR4, OXR1, FURIN, GMEB2, PFKP, SELENON, HRH1, TGFBR2, CLMN, BTC, PRSS23, PRKAR1B, KIF3B, TMTC4, BIRC7, PDCD1, PLXNB1, MIDN, FAM20C, IRAK2, SND1, IRF8, XPNPEP1, NPAS2, S100Z, LRRC8D, CYFIP2, WDR27, PLEKHA7, ESYT3, ZDHHC22, ZMIZ1, PTK2, TNIP2, PPP2R1B, ADD3, PFN3, MAEA, SH2D4A, F3, MFHAS1, RARRES1, PLVAP, MAF, CNTN2, RASSF5, LIMCH1, GIP, GPC1, KCND3, PTPRE, UQCR10, CACNA1C, IRX1, PXDN, TLR5, SELENBP1, TMEM278, RPS6, LPCAT2, SLIT1, IFFO1, RNF213, DRD1, LYRM1, TSPAN5, TRPS1, KCND2, LRRTM1, GJA1, FAM171A1, TMEM51, CMKLR2, PTTG1IP, ADAM17, SUSD6, JADE1, TARS1, KLRK1, PRKCZ, DCTN2, EN1, KCNB1, HCN1, COL6A3, TRIL, OR8A1, PIGZ, CP, SFRP1, ERCC4, SLC27A3, TCEA3, KRT6C, SLC67A1, ACOT7, CORO2B, CAPN8, WNT2, CCN6, ASCL2, TEX29, PTPRS, ARHGEF10, IL18, CMIP, PDE7B, MARK3, MDFI, P3H2, SRGAP1, EDEM1, TRIM26, NCOR2, B4GALT6, CDH17, SVIL, NDUFS8, AMER2, ZNF608, NES, ARHGAP39, PACSIN1, TRIM71, HLA-DPA1, NRXN3, MEX3A, HACL2, PAK1, GPR17, MGAT4C, FAM89A, THEMIS2, COL28A1, ALDH1B1, SOCS3, ZSCAN22, MYO3B, SIPA1L2, GTF3C1, TSPAN13, MYG1, AMOTL2, ITGA5, IL6ST, RBM12, MDGA2, CLCN1, PRG2, LTBP2, LGI3, DYNC2H1, KCNK5, AKAP13, KIF26B, MAB21L4, GPR3, SLN, SH3BP5, NSMCE2, PLXDC2, BICRA, IREB2, SHISA7, FLRT1, SMYD3, MALL, BNIP3L, STX18, CRTC3, RAB42, SCN2A, IGIP, GPX4, WIPF1, MYEOV, MX2, PHC2, ST3GAL1, CSF1R, JARID2, TTC9B, NKAIN4, BBOX1, BMERB1, RYR3, MARCKS, SEPSECS, IGSF9B, MEDAG, SSH1, FOSL2, TNS1, PRELID3A, RGS17, CHST11, FOXD1, STING1, PPTC7, HKDC1, MMP17, ADA2, WNT10A, LPIN3, MICAL2, FAM167A, HEG1, CCNH, PSD3, SNRPE, IL18BP, SCARB1, ZP2, ABTB2, GRIA4, LPP, SLC20A2, PNPLA7, HHLA2, ARHGEF10L, ZNF710, CAPN9, NR2F2, PEX2, SSBP3, TRIM8, FAM133B, LAYN, TPST1, ST8SIA1, RGMA, FGFR3, CCDC8, PPP1R18, LY86, GRIK4, ASB3, KSR1, KLHL35, SGPL1, TRAF6, CARD10, CDH1, GABRR2, SCRN3, SBNO2, FOS, WWOX, SERINC5, SELENOP, FEZ2, PTPN5, UBE2G1, CD44, ARHGAP10, DAXX, KIFC3, SP1, RASA3, PKM, ZSCAN18, NLRP5, SCAMP1, NOL9, VAV2, KLF6, MAD1L1, LDLRAD3, DAAM2, TDG, OPCML, GRHL1, SOX1, PDE8A, ZFHX3, NFIC, NALCN, SSBP2, TMEM132D, CDKL1, HEPACAM, SPSB1, GALNT7, DUSP5, GSE1, GATM, CHST2, HPCAL1, PLEKHG4B, PRICKLE2, CLEC3B, SOD2, BCL10, AKAP6, CRB2, C10orf90, MEST, UBAC2, BCKDHB, CEBPD, GRIN2C, KRT71, FOXL1, MAP4, BRD7, EP400, SPATS2L, KRT86, SCG2, TREM1, SLC7A5, MXRA7, PRRX1
Column: 40478_2016_323_MOESM7_ESM.xlsx-1_δβ_0_3_993sites-Unnamed_14

Genes (293): DAAM2, ZNF267, SND1, CCDC88C, WDR27, HLA-DPA1, NTNG2, TSPAN5, LRFN1, PXDC1, TIMM23, INTS3, BCL10, ANKRD11, SUSD4, TNS3, NALCN, ITK, TPST1, FYN, OSBP2, LOXL2, ZDHHC22, CACNA2D4, TMEM132D, STX18, LIPC, SFRP1, PLVAP, MIDEAS, NAV2, INPP5A, PLXDC2, HIP1, XRRA1, CLMN, SRGAP1, MB21D2, KCNJ9, FOS, FRMD4A, RAET1E, VMP1, CREB5, ZSCAN22, JAK1, TRPM8, SH3RF3, CRB2, HLA-A, PACSIN1, KCNB1, KIF3B, LUZP2, PIGZ, PRKCA, HLA-DPB1, TENM4, FOSL2, HLCS, ASCC2, MYO16, STK25, MIDN, WSCD1, ACOT7, PTGFRN, PTTG1IP, PIK3CD, HEG1, SLIT1, HCN1, PCSK9, DCTN2, ANKH, ITGA5, GRIN2C, LONRF1, PRKG2, MGAT4C, HDAC4, PLCB3, TNR, MTSS2, RTN4RL2, MAGI2, PIGL, NRXN3, LMTK1, GLI2, SRCIN1, MAN1C1, MAP1LC3B2, SUFU, STMN2, ADGRD1, NFS1, ARFGEF3, PDGFRA, KCNK5, ERI3, ZCCHC4, PIWIL4, SUSD6, CHRNA9, VSX2, RUBCNL, POLR1A, LDLRAD3, HLA-DQB1, GAS2, RAI1, S1PR3, UBE2L6, PRSS23, CSF1R, FAM20C, UBR4, CKB, DYNC1H1, CARMIL2, TMEM278, AKAP6, ZNF710, GTF3C1, LHFPL2, CNTN2, ADAMTS17, IRAK2, CD9, EP400, SMIM3, SF3B3, MED1, CHCHD6, SHISA7, B4GALT6, HRH1, WASF2, ITPR2, ARNT2, DENND11, MAML2, ATP9A, SPSB1, MAML3, KRT71, OR8A1, BHLHE40, FOXL1, NLRP5, UBE2G1, S100Z, IRF2, TTC9B, PLEKHA7, SPIDR, LDLRAP1, NELFA, CLCN1, PEX6, GMEB2, STAMBPL1, TSPAN18, ARHGEF10L, CP, GNB3, IREB2, HEPACAM, TDG, MYO10, GFPT2, ZFYVE21, SVIL, HLA-C, PIP, LGI3, SELENBP1, FBXO16, PDE7B, PLSCR1, SGPL1, DUSP5, ARHGEF3, RGS17, PPM1L, MGMT, PPTC7, RNF130, KSR1, MYO1G, TRIM29, SOCS3, NT5E, TREM1, PARD3, OPCML, FCSK, NOL9, EBF3, SMO, PFKP, SMG9, ZNF606, BMPER, WWOX, CCND1, TEX29, DIS3L2, CORO2B, KRT7, CAPN2, MEX3A, HHLA2, SH2D4A, TM4SF1, ARHGEF10, SNTG1, PTPRE, RASA3, CDH1, KLHDC4, NKAIN4, PRDM8, GOLIM4, CDC42EP2, TCEA3, TRIM26, NTM, SPNS2, SLC9A3, TRIM71, GRID1, NUP43, MX2, PXDN, PPM1H, FAM53B, IL18, PI15, CCDC8, NSMCE2, FAM53A, CHST11, SDE2, TBC1D16, KRT6C, AGK, COL28A1, MCC, RPS6, MEST, IGSF9B, KCTD5, ARHGAP10, ETV6, CDKL1, MACROD1, MICAL2, ACTR3, PFKFB3, PGBD5, FAM171A1, CDH4, SERINC5, YPEL2, ZMIZ1, SDCCAG8, TMEM88, FURIN, ARHGAP19, GAL, TIMP2, ST8SIA1, IGF1R, AMOTL2, BRD7, CFAP73, DEFA5, TMEM165, EDEM1, ITGB5, BRINP2, ANKRD46, SLC20A2, TMIGD1, GABRR2, FNDC7, GALNT2, SLC35F2, CAPN8, MVB12B, FAM89A
Column: 40478_2016_323_MOESM7_ESM.xlsx-1_δβ_0_3_993sites-Unnamed_20

Genes (171): TMEM132C, MARK3, LOXL2, MXRA7, KCTD5, SH3RF3, KRT7, UBAC2, CAPN2, LGR6, CPA4, PRDM8, STAMBPL1, FBXO16, ZFP57, MED1, CCDC88C, CLMN, IL6ST, PIWIL4, PRKG2, FAM89A, WSCD1, DNM1, PLVAP, HOATZ, BRD7, CHCHD6, ZCCHC4, CD59, VMP1, NXPE2, TADA2A, DRC8, WWTR1, UBR4, RAB27A, TMEM169, NEURL1B, ZSCAN18, BCKDHB, CCDC50, ADAMTS17, MGMT, PDGFRA, GRIA4, UTS2B, PPP1R18, MICAL2, ARFGEF3, MAP4, HEG1, SIK3, TSPAN18, SOCS3, TAP2, TENM4, SLC43A3, S100Z, ANKH, PSMB8, NRXN3, CLU, MATR3, CDKL1, MCC, ATP9A, KIF26B, MUC16, ETV6, CLCN1, ARHGEF3, METTL25B, TEX29, FNDC7, OSBP2, PECR, MIDN, MX2, TRPM8, PXDC1, PCSK6, PFKFB3, FOS, LST1, IGSF21, CTNNA2, PDE7B, GPR17, LIMS2, EVPL, TNS3, DCTN2, HCN1, RARRES1, MAST1, TAP1, CCN4, KCND3, GABRR2, PIK3CD, SH2D4A, IGSF9B, NPHP1, PSD3, COTL1, TMTC4, IGF1R, PRSS23, NAV2, TRIM29, FAM167A, KCNMA1, RGS17, TBC1D14, BAALC, LPP, ST3GAL6, AGK, INPP5F, CD44, RELL1, MYO3B, HRH1, SPRED2, ABCC3, TDG, HLA-C, RUBCNL, LDLRAD3, MAP1LC3B2, AMZ1, EFCAB12, TMIGD1, BMERB1, XRRA1, SFRP1, WDR81, KCND2, PEX6, SAMD4A, IFFO1, ITK, PAK1, KIRREL3, HIVEP2, TM4SF1, SPSB1, PRKCA, NTM, MBP, NFS1, P3H2, PLSCR1, COQ10A, TREM1, IFFO2, RTN4RL2, BANP, KIF13A, TSPAN13, PXN, OPCML, WIPF1, HLA-DPA1, RASA3, TACC2, PTPRE, PIP, FAM20C, CACNA1C
Column: 40478_2016_323_MOESM11_ESM.xlsx-1_Genes_assoc_with_217_CpGs-Unnamed_1

Genes (99): HCN1, MAP1LC3B2, MIDN, ANKH, PEX6, RASA3, SOCS3, PFKFB3, PXDC1, FNDC7, ZCCHC4, VMP1, ST3GAL6, HEG1, PIP, TREM1, FAM89A, CAPN2, PLSCR1, MUC16, MICAL2, IGF1R, CCDC88C, AMZ1, ARFGEF3, PTPRE, CLMN, PRSS23, IGSF9B, ATP9A, CHCHD6, COTL1, KIF26B, SH3RF3, MX2, TRIM29, ARHGEF3, STAMBPL1, RGS17, NRXN3, ADAMTS17, UBR4, DCTN2, ZFP57, CLCN1, ETV6, NFS1, PRKG2, TENM4, S100Z, TSPAN18, PLVAP, TRPM8, EFCAB12, AGK, MED1, LOXL2, LDLRAD3, TEX29, PDE7B, PDGFRA, IGSF21, EVPL, FBXO16, HRH1, FOS, PIK3CD, GABRR2, SH2D4A, NEURL1B, HLA-DPA1, HLA-C, XRRA1, MGMT, TNS3, HIVEP2, KCTD5, WSCD1, SFRP1, TMIGD1, OSBP2, TSPAN13, SIK3, MAST1, TMEM132C, PIWIL4, BRD7, FAM20C, RUBCNL, IFFO2, OPCML, CDKL1, TM4SF1, ITK, PRKCA, TDG, SPSB1, KRT7, RTN4RL2
Column: 40478_2016_323_MOESM15_ESM.xlsx-1_TF_binding_site_315_CpGs-Unnamed_2; 40478_2016_323_MOESM10_ESM.xlsx-1_DA_vs_PA_315sites-Unnamed_23

Genes (30): FOS, CEBPD, CREB3, FOSB, NKX2-8, CEBPB, ETS1, GATA2, NKX2-2, USF1, MZF1, CEBPG, CREB1, JUNB, CEBPZ, GATA1, FOSL2, FOSL1, JUN, RUNX1, POU2F1, NKX2-5, NKX2-3, NKX2-1, JUND, USF2, CEBPE, NFE2, NKX1-1, CEBPA
Column: 40478_2016_323_MOESM15_ESM.xlsx-3_TF_expression_levels-Unnamed_1; 40478_2016_323_MOESM15_ESM.xlsx-3_TF_expression_levels-Unnamed_31

Genes (246): SH3RF3, MRPL15, PSD3, MAF, TARS1, FBXL20, MAP4, PLSCR1, CIZ1, GJA1, CCDC50, PRG2, NTM, MXRA7, ESYT3, SLC43A3, PCDHGA4, RUBCNL, SH2D4A, WWTR1, DRC8, PIP, ZFP91, MUC16, PTPRS, FOS, MICAL2, LRRTM1, SLN, PPP1R18, TGFBR2, WDR81, HEG1, COTL1, PIK3CD, CPA4, UTS2B, HLA-DPA1, LOXL2, SPRED2, DCTN2, ALDH3B1, KCNMA1, SMIM20, COQ10A, SAMD4A, PCDHGC5, SOCS3, NRXN3, MARK3, PLVAP, ANKH, PFKFB3, DISP1, CHCHD6, UBAC2, USP12, ID2, AGK, DNASE2, RASA3, FAM89A, MAB21L4, EVPL, BMERB1, TRIM29, TEX29, DNM1, CLU, BCKDHB, TENM4, PLXNB1, RELL1, KIF13A, BRD7, NPHP1, INPP5F, CACNA1C, PRSS23, SFRP1, CHRM3, TRPS1, ST3GAL6, WSCD1, PAK1, TACC2, TBC1D14, EML1, CD44, RAB27A, P3H2, CLMN, S100Z, MCC, PCSK6, JARID2, CRADD, ZNF395, LAYN, RARRES1, TSPAN13, PXN, LPP, ZSCAN18, WIPF1, RAI14, FAM167A, MGMT, CIRBP, MIDN, SNRPE, TRPM8, MATR3, LST1, PIGY, PEX6, MX2, AMZ1, UBR4, PSMB8, IL6ST, HOATZ, IGSF9B, PLEKHG4B, GRIK4, IFFO1, CCN4, GRIA4, PRKCH, SERPINA6, PDGFRA, MDGA1, NEURL1B, PIWIL4, TMEM132C, NDUFS8, WNT2, XRRA1, PDP1, MYO3B, BANP, CAPN2, PDE7B, CDKL1, FAT3, CCDC88C, TM4SF1, LGR6, PTPRK, DUSP5, SAMD13, STING1, PTPRE, KCND3, RBM12, GABRR2, NNT, FNDC7, HIVEP2, HCN1, PDE8A, TIPE1, EN1, OSBP2, MAP1LC3B2, MAST1, ITK, SIK3, ABCC12, MDGA2, PRKCA, RTN4RL2, PHC2, ARFGEF3, FOXD1, CCDC185, TADA2A, PRDM8, ATP9A, OTULIN, NFS1, TDG, METTL25B, RASSF5, IFFO2, OPCML, ZCCHC4, TMEM169, LDLRAD3, PDCD1, PXDC1, VMP1, KRT7, IGSF21, GPR17, PRKG2, GALNT7, ADAMTS17, HRH1, KIF26B, EFCAB12, HLA-C, DRD1, KCND2, IGF1R, ETV6, MBP, TREM1, TNS3, TMTC4, CTNNA2, IRX1, ABCC3, ZFP57, CYFIP2, SPSB1, FBXO16, CD59, SLC29A3, OLIG2, CLCN1, KIRREL3, TRIM2, MEDAG, PLXNA1, FAM20C, TPRG1, PBOV1, SIX3, STAMBPL1, RGS17, MED1, CDK6, TAP2, GFPT1, TSPAN18, HGFAC, BAALC, ALDH4A1, LRFN5, PTK2, ARHGEF3, C10orf90, MALL, CTNND2, KCTD5
Column: 40478_2016_323_MOESM12_ESM.xlsx-Expression_data-Unnamed_1; 40478_2016_323_MOESM12_ESM.xlsx-Expression_data-Unnamed_27

Genes (218): IGSF9B, JARID2, NTM, SAMD13, MATR3, MALL, UBAC2, MCC, IRX1, PTPRE, BMERB1, MXRA7, COTL1, SPSB1, SLN, CLU, GRIK4, MIDN, IL6ST, NNT, TIPE1, ABCC12, MDGA2, HRH1, BANP, ESYT3, STAMBPL1, OTULIN, PIWIL4, CHRM3, NXPE2, PIK3CD, BCKDHB, PDE7B, FAM89A, PCSK6, AGK, HGFAC, SNRPE, ID2, NRXN3, NDUFS8, IGSF21, CNTF, P3H2, TMIGD1, RAI14, PDGFRA, MAP1LC3B2, FOS, ABCC3, DRD1, CCDC88C, PRSS23, TARS1, ATP9A, RASSF5, ARHGEF3, TAP2, AMZ1, SPRED2, WDR81, TENM4, TSPAN13, ETV6, RARRES1, WNT2, ZNF395, RELL1, TMEM132C, TREM1, MYO3B, PLEKHG4B, MICAL2, HCN1, FOXD1, TADA2A, COQ10A, RAB27A, PTPRK, BRD7, PRG2, PDP1, MX2, MAP4, S100Z, PEX6, TMTC4, UTS2B, PDE8A, PLXNA1, OLIG2, SH2D4A, TPRG1, LRRTM1, DISP1, PRKCH, EVPL, MARK3, TRIM2, HEG1, NEURL1B, RUBCNL, PPP1R18, PCDHGC5, PLXNB1, GRIA4, PXDC1, XRRA1, PAK1, KCND3, TRPS1, MAB21L4, TACC2, CDKL1, DCTN2, PTPRS, METTL25B, STING1, OPCML, TM4SF1, CD44, GJA1, MDGA1, SLC29A3, LRFN5, KIF13A, DUSP5, SFRP1, CLCN1, GALNT7, CLMN, CAPN2, PRKG2, TEX29, PIP, CRADD, MBP, KCNMA1, HLA-DPA1, TDG, FNDC7, TMEM169, KCTD5, PLSCR1, KRT86, MRPL15, TRPM8, FAM167A, USP12, INPP5F, CTNND2, OSBP2, SIX3, CIZ1, LGR6, CCN4, ZSCAN18, FBXL20, PDCD1, CD59, GABRR2, LPP, RASA3, FAT3, CACNA1C, PSD3, EML1, PHC2, RTN4RL2, HLA-C, GPR17, MEDAG, CDK6, KIF26B, ALDH4A1, GFPT1, ZCCHC4, RGS17, SMIM20, WIPF1, LAYN, C10orf90, TGFBR2, PLVAP, PXN, TNS3, KCND2, FAM20C, CYFIP2, TRIM29, ST3GAL6, MAF, PSMB8, HIVEP2, LST1, IGF1R, CCDC185, UBR4, PBOV1, SOCS3, EN1, CIRBP, EFCAB12, PRDM8, ZFP57, MUC16, WWTR1, RBM12, IFFO1, DNASE2, PTK2, FFAR4, TSPAN18, SERPINA6, CPA4, PIGY, OR4F6
Column: 40478_2016_323_MOESM10_ESM.xlsx-1_DA_vs_PA_315sites-Unnamed_17

Genes (18): TSPAN5, MCF2L, KLHL2, SOX1, NUMA1, DPYSL2, TMEM132D, HHATL, HOXA3, TNS1, AMER2, PRR18, DLGAP2, PRKCZ, DENND11, PRDM8, SCARB1, SNX8
Column: 40478_2016_323_MOESM19_ESM.xlsx-2_sPA_Ctrls-Closest_TSS_gene_name

Genes (240): GALNT2, ITPRIPL2, MEDAG, MDGA1, HLA-DPA1, JAKMIP3, SPATA25, INPP5F, NAV2, RUVBL1, RAX, PLEC, NFE2L3, EMP1, RFPL4B, SGPL1, SDE2, PLXNA1, GIMAP7, CACNG6, C2CD4B, FLNB, CEBPD, SLC67A1, CYP26A1, GIMAP5, SMIM3, MYO5C, SLC9A3, MYG1, CD34, PGBD5, DISP1, TREM1, IL12RB1, B3GALT5, PPP1R18, TMEM71, CD9, LY6K, PACSIN2, CLTCL1, SCG2, ZMIZ1, MGAT4C, AKAP13, STIM1, ERCC4, TRIM8, TNS3, WIPF1, LPP, ABR, PIK3CD, CTNND1, PDGFRA, SPRY4, CD44, CASP10, LTBP2, ARHGEF3, TEX29, MRPL15, CPAMD8, ABCC12, NPAS2, SPNS3, PXDC1, C1QTNF7, CSF3R, KLRK1, MPIG6B, SLN, HEG1, TCEA3, PDLIM4, ADRB2, SRSF5, EML1, PRKAR1B, ANKRD62, TET2, TM4SF1, KIF26B, SNAP23, NT5E, ME3, MED12L, CLCN1, RASA3, TAS2R38, TNIP2, PSMB9, RAB42, TAP2, MS4A4A, CLEC2B, RDH14, DUSP5, REEP3, PSD3, USP12, KLF6, BTNL9, SLC41A1, RUBCNL, ZNF670, CARD10, NCOR2, CASP4, TRPM8, IGIP, MTPN, CD93, POLR1A, MAP1LC3B2, PDE4B, FURIN, GFPT1, ETS1, PTPRE, HSPA2, NRIP1, BNIP3L, WASHC4, MCL1, LRRC8D, CD59, BRD2, TENT5A, PTTG1IP, MS4A13, CLCA2, PAK1, BCL10, CLN8, SBNO2, IRAK2, UTS2B, MAP3K1, CPA4, PRG2, GMPR, ABTB3, LPIN3, TRIM10, KCNK2, BTC, SLC4A7, ST8SIA1, ZNF365, CXCL8, SP140L, OR8G1, ANKRD11, ST3GAL1, MAX, TUBA3E, ANO6, EHMT2, MX2, ACTR3, SH3BP2, SFRP1, FOXD1, SVIL, SPMIP3, ATP9A, EDNRA, IER3, S100Z, TTC9, GOLIM4, ARHGEF16, PLVAP, LAIR1, RNF213, TPRG1, SPSB1, GRIK4, IGF2BP3, CRADD, ST14, DACH1, IFI16, CDK6, COL28A1, RYR3, AMZ1, C2CD2, ZFHX3, TANC1, FFAR3, PDP1, DDC, LAMB3, PRRX1, DOK2, LRRC34, ZMYM4, HGFAC, ID2, HCN1, OR5M10, DST, MCHR2, ETV6, FERMT3, PDE7B, WARS1, GIP, TTC34, SLC47A2, SLC27A3, NNMT, IL1R1, IQUB, ASAP2, EBF1, PRR5L, SSH1, MAF, LCP2, RASGEF1C, MPEG1, GBP1, BEST3, CDCP1, PEX2, SPATS2L, TMIGD1, ATL3, NES, PRKCH, HVCN1, FAM167A, BMERB1, MS4A6A, AHCYL2, PTK2
Column: 40478_2016_323_MOESM19_ESM.xlsx-3_sPA_Ctrls-Closest_TSS_gene_name

Paper: PMC4882864 (part 1 of 2)
